Gene lists read by software from the paper's tables and supplementary files (Rummagene). Names were converted to human gene symbols, whatever the organism studied; row order is not kept.

Genes (6): ACTB, BCL2, DNMT1, HDAC1, MMP2, MMP9
Column: cmar-11-8589.nxml--Gene
Caption: times independently. The primers were synthesized by Thermo Fisher Scientific and are summarized in **Table 1**  Primer sequences for RT-PCRKCNK15-AS1DNMT1HDAC1MMP-2MMP-9BaxBcl-2ACTB

Paper: PMC6759217
